Paper: PMC12072778
Source: Rummagene, which extracts columns of genes from supplementary tables. Genes are given as human symbols even where the study used another organism, and not in the table's order.

Column: jcm-14-03204.nxml-Table_2-Gene_Locus
Genes (5): ACTG2 LMOD1 MYH11 MYL9 MYLK
